Paper: PMC12312327
Source: Rummagene, which extracts columns of genes from supplementary tables. Genes are given as human symbols even where the study used another organism, and not in the table's order.

Column: 12864_2025_Article_11890.nxml-Table_1-Gene_ID
Genes (19): ADIG, FOXO6, DGAT2, LEP, SLC27A1, ARHGAP24, DGAT1, PLIN2, PLIN5, PPARG, TMEM68, FABP4, PIK3C2A, NOCT, ADIPOQ, HMBS, AGPAT2, CEBPA, ADIRF

Column: 12864_2025_Article_11890.nxml-Table_2-Gene_ID
Genes (9): ANO5, NEFM, NMRK2, CACNG6, CACNA2D2, NT5C1A, GADL1, SYNPO2L, LRRC30

Column: 12864_2025_Article_11890.nxml-Table_3-Gene_ID
Genes (10): CYP17A1, NPB, DMRT3, TBX4, CHST9, ACR, HMX1, EPHA10, LAMC3, TF

Column: 12864_2025_Article_11890.nxml-Table_4-Gene_ID
Genes (11): ADIRF, PIK3C2A, WWTR1, HDAC9, PLIN5, FOXO6, FABP4, SLC27A1, ADIG, PLIN2, AGPAT2

Column: 12864_2025_11890_MOESM2_ESM.xlsx-Supplementary_Table_2-Supplemental_Table_2_List_of_DEGs_between_IMF_and_SF
Genes (1159): MED13, SOWAHD, LRRFIP1, PRKAG2, ADAMTS9, CCN4, STARD5, CHCHD6, ADGRV1, CHAD, FIBIN, ANGPTL1, PTP4A3, NT5C1A, NPL, NMRK2, SMIM1, ATP10A, CFB, BAIAP3, COX7A2, GDPD2, MSTN, TM6SF1, RSPH14, VPS13C, GRB10, VWA7, NEURL1, PLD1, MPP7, ITPR1, DUOXA2, MBOAT2, NEDD4L, FAM8A1, PEG10, KCNH2, IFNLR1, TRIM36, SLMAP, TF, PHKG1, ENTREP1, PLPP7, PARP10, NIPSNAP1, LINGO1, DCUN1D1, COXFA4L2, LTC4S, KLK13, TRIM55, SV2A, TXNRD2, FABP4, HTR2B, FGF13, LRRC20, RGS2, PHF21B, CCN2, KANSL1L, VIPR2, PDZRN3, CYSLTR2, GRIK5, PDP1, SDC4, SLC4A3, ARAP2, S100B, SLC9A2, CYP17A1, DPYSL3, NCKIPSD, MRPL41, SUSD5, RNF19B, GPLD1, GFRA2, SHF, RRAD, ENO1, HIP1, BRSK1, COQ10A, SPOCK2, FILIP1L, COL12A1, IFITM10, THBS4, SAMD4A, B4GALNT3, LRRC10B, MPPED2, MAP1A, TMEM267, SYT2, PWWP2B, C1QB, HOXD8, ITGB3, RBFOX1, TTC9, BAG2, PPP1R14C, TOX, OCLN, STAC, CD109, USP28, CCL24, CMBL, DUSP26, HR, PSD, KCNF1, CRACD, MAPRE2, RAMP1, CBLL1, B3GNT7, NUPR2, HES2, ETV3, DHDH, DUSP23, EFHD1, SGCA, DKKL1, SLC8A2, POLE, ALKBH5, COX4I2, MT3, MPDZ, GLS, RGS5, HIVEP2, TMEM47, PNRC1, CTNND2, MFAP4, ART3, PPP1R9A, APLN, SYNM, RNF180, NTS, INKA1, XIRP1, TMT1A, HPCAL4, FHIP1A, SERAC1, CPA3, VCL, CILP2, MYO7B, SLC51B, CACNA2D1, LRCH3, PLLP, LAMC3, NIM1K, DSTN, DDT, A4GALT, PYGO1, FAM20B, CARNMT1, FOSL1, PTGIS, SERPINB6, COMTD1, MYBPH, STAU2, HMCN1, AFF3, PDE7A, CACNG7, DNAJA4, UAP1L1, PRND, ACR, SEL1L3, DGKG, RASL12, LMTK3, PKM, ZBTB16, DRC10, FEM1C, ASPN, PLCE1, FBLN7, CARHSP1, SUCNR1, TTR, ARHGEF6, PRX, PRKCZ, CCDC190, ARHGEF26, DIPK1B, EN1, PKHD1L1, RNF217, CFAP184, ABCG2, GPRC5C, CIB4, PTGIR, SIM2, NAPA, BAIAP2L1, NUDT14, TOMM5, PLP1, ADAM32, SMAD9, PLCL1, NR1D2, CLDN11, JPH4, LRMDA, CARD9, IRX5, FABP3, SAYSD1, C4orf54, RIDA, ST8SIA2, IRAG1, RFLNA, PPARGC1A, SLC43A3, EPB41L1, TEAD1, CEMIP, HECA, VPS37D, ABTB3, ARHGAP24, KCNA5, P3H2, MPZ, SNCA, VWA5A, PLS1, RCAN1, EGR3, ALOX5AP, SERTAD4, MYORG, SCN7A, IGF2, ECM1, NCAM1, TCEA3, GRB14, HHIPL1, RND1, FOXL1, MMD, ALDH1A2, IFI27, TPSB2, ARIH2, PNMT, KRT8, KPNA4, IFT81, VASH1, RASD2, RBKS, EGLN3, UBQLN2, PODXL2, PCBP3, CIART, PLPPR2, ARX, PDE4B, GAB2, RND3, CABP1, PUM2, HOXD1, HSPB7, PLIN2, GJA5, AGTRAP, TACC1, MRGPRF, PACSIN3, CAMK2N1, UBR1, LNX2, UGT8, SEC16B, SBSPON, NPPC, RNPEP, IDUA, DNAJB4, DDX3X, TOB1, KRT18, NT5C, ASPHD2, ADAM19, ZFAND5, MMRN1, SLC25A25, KLHDC8B, ZEB1, COBL, RTP3, NTNG1, STRIP2, CYP26B1, NGFR, PUSL1, AGO2, KLHL4, PDE4C, NPTXR, MSRB3, STRADB, CHST1, SFXN1, IFRD1, PACSIN1, OBSL1, HSPA6, RNF150, PKIA, RASL11B, MET, DACT2, CPXM1, LMX1A, COL4A5, TAGLN2, RFC3, EYA2, EXOC3L1, PAPLN, ARHGEF4, CFH, FHIP2A, COL13A1, PTGFR, UBE2D1, FLT4, CACNA1C, PMP2, SCG2, GSS, TMEM254, LDAF1, CCDC117, DAAM2, POLR3H, MIF, SPNS2, ZDHHC24, PPP1R12B, STOML1, P2RY1, CACNG6, STXBP2, KLHL24, MAGED4B, ZSWIM6, ETNK2, CRYBA4, ZMYND12, LPP, CD5L, ADGRL1, DUSP3, RETREG1, GPAT2, FOXO6, PHOSPHO1, C1orf53, PCK2, SLC16A7, GSTT1, TMCC2, CACNG4, PRDM6, PTPRU, HACD1, AGTPBP1, GPR157, CALHM5, CNKSR1, PTGS2, ANGPTL7, RAI14, GNAS, MAPKAPK2, STX1A, ZNF853, DHH, CPE, COL8A2, GADD45B, THBS1, ISM1, CASQ2, MACROD1, ZBTB7C, TMEM35A, MLF1, ESPN, RYR3, ITCH, KCNH3, MAPK4, TAGLN3, HOXC10, HOXA11, FNDC5, SDK1, KCNT1, CCND1, LY96, HOXA3, CLDN1, HMCN2, MAPT, MAST2, TCTA, TGM2, AGL, NOCT, SLC35F1, NXN, HCK, RARRES2, PALLD, FBXO31, CASK, IRF7, SYN1, MAP6, ADIG, EMID1, ZNF711, MCU, ZNF239, GLRB, ALB, WNK2, NR5A2, GNAO1, CACNA2D2, PGRMC1, FGFR4, CENPX, DZIP3, KLHL38, SCN4B, SRXN1, MLXIP, AGPAT5, ASB18, PELI2, LDHB, NT5C3A, NFATC1, PON3, MACF1, MAPK8IP2, SLC9D1, FBLIM1, SRPX2, SLC7A5, ASB11, CSPG4, PKNOX2, CFD, KCNMB1, C1QL3, PCP4L1, PDE9A, LRRC30, OPTC, FAM174B, RYBP, PPP1CB, OTUD1, SENP5, NCBP2AS2, MTSS2, TTLL7, LIPT1, PREPL, TOR4A, LBX1, HECTD2, CHRNB1, KLF10, FJX1, OTUD3, ITIH4, PCDH17, TP63, LBH, ADAMTS8, ENHO, AMOT, ABLIM1, SLC4A11, APOBEC2, NRIP2, PHF13, OTUD7B, GJA4, KCNA6, ZNF445, FOXJ3, ATRX, NAA16, SLC8A1, COX7A1, SLC16A11, CORO6, N4BP1, CALD1, IL18, CCDC102B, RHOBTB3, TWIST2, NT5DC3, KCNQ1, FADD, PLIN5, GAL3ST3, P2RX5, SH3RF2, ATP2B2, LRRC72, CUTC, RNF144B, TMEFF2, BTC, ZCCHC2, SLIT2, HTR2A, NTN4, CLASP2, ZYX, POC1A, CPED1, EPN3, MXD4, SLC3A1, CCDC186, SYT11, PPFIA3, TMEM158, IGF1R, PIKFYVE, TMEM131L, STUM, GKAP1, HRH2, SCUBE3, ATP8A1, PAWR, UNC93A, PDZRN4, PRELP, FRZB, FAT4, ACAT1, ROBO3, PRUNE2, CTTNBP2, ARID5A, TNFRSF11B, LGR5, CCDC39, ATP1B1, THSD4, NPM3, TPPP2, CYP4B1, SCG5, THOC2, RASSF7, TMEM59L, LRRC17, TM7SF2, LRP4, ARL4D, SLC45A3, VIPR1, TNFRSF12A, KIT, AFAP1L2, SLAMF9, SHROOM3, PAK5, SLCO4A1, PLCB4, RBM15, TSPAN32, CELA3B, CST7, NDRG4, MBP, CRY1, SEMA6B, ZYG11B, VCAM1, DPT, POLN, HBEGF, ZNF106, LGI2, CD22, MECR, SRFBP1, CPZ, SPA17, RIMKLB, TRPC6, MOSMO, REEP1, LIN7A, PARD3, FEZ1, ID4, MGARP, TFPI, PTX4, SNX16, DSC2, HIF1AN, TRMT9B, CD248, CXCL9, ROBO4, ANO9, PLA2G7, TH, SYT4, CYP27A1, C5AR2, LRRC14B, FGF9, C3, PRKCB, EPOP, AQP1, VEGFD, NRG2, TMEM187, ZNF750, ADAMTS1, THAP2, SEMA4D, GSTP1, SH3TC1, STAC2, MLLT11, TMEM134, CST6, ACSBG1, SPARCL1, PHF6, NPB, S100G, CRHR1, METTL27, URB1, PIK3C2A, CA14, BCAT2, TRPC4, EGFL7, TENT4B, ALDH3B1, INTS6L, ARIH1, KCTD15, CHAF1A, SLCO2A1, GTSE1, FBXO32, AGPAT2, GAS2L1, CEMIP2, TSPEAR, MAPK6, GABRG3, SETBP1, BCKDHA, TMEM205, CCL26, ISOC2, RPS19BP1, ZCCHC24, CTNNA3, HHATL, PRR32, MELTF, JMY, PLEKHB1, NTMT2, SPACDR, CSDE1, MAP2, NPTX1, PEBP4, STMN2, MISP3, LMO3, FAM78A, GPM6A, TMCC1, NAA50, EPHA10, GPX4, CACNA1H, OTOGL, KIF4A, CREM, RHBDD3, SLC27A1, ZBTB21, F13A1, DKK2, TMEM61, ANGPTL4, MICAL3, RDM1, HOMER2, TSPAN13, KANK1, COL2A1, PRRT1, FAM13C, HIPK3, B4GALT6, PPFIA4, SAPCD2, PTPN14, CHST9, SLC27A5, BRPF3, GADL1, CCDC88C, SLC6A17, PPM1F, AHCYL2, INPP4B, TRPC3, CSRNP2, ZDHHC2, KLHL23, CECR2, ADAMTS20, LRRK2, DDR1, AJM1, ACSL5, INPPL1, TAFA5, WWC1, SCHIP1, DNAJB1, DPYSL5, MYADML2, SPATA20, PELI3, TMEM202, CHRD, ITGA5, SLC12A2, LRP12, FRY, RAVER2, TP53INP2, PPP1R14A, IMPA2, CPAMD8, PGLYRP2, PACRG, IVNS1ABP, IFFO2, ADAMTSL2, KLHL32, BICDL1, CPT2, COL4A6, CD163, SAMD11, LDLRAP1, LIMCH1, ME1, TMEM51, LLGL2, SLC45A4, TEAD3, USP25, CLEC3B, HSPA12A, HDAC9, BDP1, KIAA1755, MYOM3, ASB15, GRP, BPGM, PEMT, PDZD2, APOE, ADGRB1, ABCC9, TSPAN11, AKR1E2, CDH3, NSG1, PARD6G, ATP13A3, KBTBD2, PPP2R5E, ITGB1BP2, BACH1, FXYD2, EBI3, PTPRR, SYN2, ASB4, ANTKMT, ETS2, SYNJ2, CNTN3, PCDH7, NKD1, ADIRF, SOX11, CREB3L2, N4BP2, KRT10, TGFB3, APOA1, ENPP1, SPECC1, TSPAN15, C1QC, TSKS, DMRT3, NQO1, RGS6, LDLRAD4, PLAAT1, ITGB6, CHMP4C, RASAL2, ROR1, MGLL, TSPAN5, FZD7, SEC14L5, PRKG1, LRRN1, FAM184A, FBXO30, CCDC172, SLK, LGALS3, PNCK, PPP1R1A, COL11A1, NFATC3, CBLB, HAS2, COL27A1, UBXN11, PCYOX1, RSBN1L, COMMD4, ARHGAP15, TP53I11, BARX1, TUBB4A, ABTB2, TNC, SFRP2, RASGEF1A, MUSTN1, TMEM52, ARSJ, METTL21C, OTUB2, RAP1GAP2, CDH2, RSPH6A, KRT80, APPL1, CCDC188, SPNS3, ZBTB32, CCNG1, GPR37, KIF6, FBP1, AOC1, LTBP1, CSDC2, RELN, ANXA1, REX1BD, C2, DBNDD2, TRNP1, PPP1R12C, MASP1, SORBS2, MCHR1, ELL3, STK32C, HIF3A, TUBA4A, TMTC1, GPR20, TEAD4, RAD18, CD209, TRAK2, GPD2, GMPR, RBM27, YDJC, SLC7A6, DDIT4L, EFHC1, TMTC3, C1QTNF3, MED13L, PTPN3, LRRC8E, TNMD, CEP83, CCDC138, POU2F1, PIP4K2B, GLYAT, FAM180B, EPB41L3, INHBA, APOM, RNF208, UBXN2A, ROCK2, VAMP1, DKK3, CBFB, MGST1, CRLF1, WASF1, SNTB1, ATE1, AFF1, BCLAF1, MEST, CALR3, FABP5, EPB41L4B, TBX4, KCNK4, TMEM87B, TGM5, COL11A2, JSRP1, AMIGO2, CCNA2, SLC9A5, KDM1B, ZNF365, MICAL2, SNCG, FCGR2A, TRPC1, SLC4A7, CRYBB1, SPON1, FMOD, TRAF5, RSPO2, ARPP21, NR4A2, ISL2, C1QA, RBPMS2, ALKBH6, APBB1IP, SLC20A1, KCNQ5, ARNT2, RHOD, SMIM5, ADGRG2, ABCC8, BUD23, SDF2L1, JAKMIP3, NUP58, RCAN2, FBXO10, KIF1A, HMX1, STBD1, ZAP70, UBE2G1, CIMIP2B, PC, LMO7, ENPP5, EEF2K, PSTPIP2, CALM3, PDE5A, OXSM, USF3, RAMP3, HSPA1A, SPHK1, RNF122, PCYT2, REM1, PRDM16, FAM131B, NPY1R, REEP6, RGS9, CTXN3, TOP2A, SLC67A1, FREM1, STAMBPL1, KCNJ11, CHST8, ASB16, GEM, PLN, TFRC, NR4A3, CKMT2, DCPH1, NPY5R, LEMD3, CST3, SLC16A6, MGST3, ATP1A2, PITX3, SMYD2, HTR1B, ZCCHC12, ANKRD6, SLC22A3, DACT3, THEM6, ANGPTL5, FBXL17, TLCD2, DNAJB5, NUFIP2, DESI2, CNKSR2, AAK1, TALDO1, NIBAN1, SLAIN2, MITF, PTRH1, DENND2B, S100A1, GNAZ, BZW2, FAM171B, WFDC1, PPP3R1, ATF6, SYNPO2L, PGD, ATP2B4, HTRA3, VSIG4, RPS6KA6, SOX10, TNIK, SEMA3A, FHL5, BMX, PDE3A, FANCF, WWTR1, BRINP3, HCN4, GGT5, MAFA, FMO3, KCNMA1, CLDN5, ANK3, RAB26, GPR34, NTRK3, CCDC80, FAM184B, NEFM, GALNT17, NEFH, CEP85L, PRRG2, ANO5, RMND5A, TES, AQP4, HIP1R, MLLT3, KCNJ12, OBSCN, RAB3A, AP2S1, CYP46A1, ALCAM, TET2, NKPD1, GCHFR, SIGIRR, PTN, ITGA8, CAMK2A, TSPO, IGSF9, N4BP3, SOX18, LSMEM1, MED11, RNASE6, CERK, ZNF516, HMGB3, GDF11, KCNAB1, TBX1, P4HA3
